Paper: PMC4894996
Gene lists read by software from the paper's tables and supplementary files (Rummagene). Names were converted to human gene symbols, whatever the organism studied; row order is not kept.

Column: BMRI2016-4632768.nxml--Gene
Caption: FSGS can be classified according to etiology into the following (see **Table 1**)  Genetic defects associated with FSGSNPHS1NPHS2CD2APTRPC6PTPROLAMB2ITGB4CD151LMX1BACTN4PLCE1MYH9INF2MYO1EARHGDIAWT1SMARCAL1mtDNA A3243GCOQ2COQ6PDSS2ADCK4SCARB2APOL1
Genes (23): ACTN4, APOL1, ARHGDIA, CD151, CD2AP, COQ2, COQ6, COQ8B, INF2, ITGB4, LAMB2, LMX1B, MYH9, MYO1E, NPHS1, NPHS2, PDSS2, PLCE1, PTPRO, SCARB2, SMARCAL1, TRPC6, WT1
